Paper: PMC9763089
Gene lists read by software from the paper's tables and supplementary files (Rummagene). Names were converted to human gene symbols, whatever the organism studied; row order is not kept.

Column: 43556_2022_Article_112.nxml--Target
Genes (6): PTPN11, NSD2, BTK, BRD4, EGFR, BRAF
